Paper: PMC7192089
Gene lists read by software from the paper's tables and supplementary files (Rummagene). Names were converted to human gene symbols, whatever the organism studied; row order is not kept.

Column: mmc2.xlsx-Supplementary_Table_1-Marker_ID
Caption: well as cytokine signaling pathways (Figure S1), was notably higher than in healthy controls (**Table S1**)  Table S1. List of Genes in Each Cluster and Gene Z-Scores following NanoString Profiling of Host Response; Related to Figure 2
Genes (558): ABCB1 ABL1 ADA AHR AICDA AIRE APP ARG1 ARG2 ARHGDIB ATG10 ATG12 ATG16L1 ATG5 ATG7 ATM B2M B3GAT1 BATF BATF3 BAX BCAP31 BCL10 BCL2 BCL2L11 BCL3 BCL6 BID BLNK BST1 BST2 BTK BTLA C1QA C1QB C1QBP C1R C1S C2 C3 C4BPA C5 C6 C7 C8A C8B C8G C9 CAMP CARD9 CASP1 CASP10 CASP2 CASP3 CASP8 CCL11 CCL13 CCL15 CCL16 CCL18 CCL19 CCL2 CCL20 CCL22 CCL23 CCL24 CCL26 CCL3 CCL4 CCL5 CCL7 CCL8 CCND3 CCR1 CCR10 CCR2 CCR5 CCR6 CCR7 CCR8 CCRL2 CD14 CD160 CD163 CD164 CD19 CD1A CD1D CD2 CD209 CD22 CD24 CD244 CD247 CD27 CD274 CD276 CD28 CD34 CD36 CD3D CD3E CD4 CD40 CD40LG CD44 CD46 CD48 CD5 CD53 CD55 CD58 CD59 CD6 CD7 CD70 CD74 CD79A CD79B CD80 CD81 CD82 CD83 CD86 CD8A CD8B CD9 CD96 CD99 CDH5 CDKN1A CEACAM1 CEACAM6 CEACAM8 CEBPB CFB CFD CFH CFI CFP CHUK CIITA CISH CLEC4A CLEC4E CLEC5A CLEC6A CLEC7A CLU CMKLR1 CR1 CR2 CRADD CSF1 CSF1R CSF2 CSF2RB CSF3R CTNNB1 CTSC CTSG CTSS CUL9 CX3CL1 CX3CR1 CXCL1 CXCL10 CXCL11 CXCL12 CXCL13 CXCL2 CXCL8 CXCL9 CXCR1 CXCR2 CXCR3 CXCR4 CXCR6 CYBB DEFB1 DEFB103A DEFB103B DEFB4A DPP4 DUSP4 EBI3 EDNRB EGR1 EGR2 ELP1 ENTPD1 EOMES ETS1 FADD FAS FCAR FCER1A FCER1G FCGR2A FCGR2B FCGRT FKBP5 FN1 FOXP3 FYN GATA3 GBP1 GBP5 GFI1 GNLY GP1BB GPI GPR183 GZMA GZMB GZMK HAMP HAVCR2 HFE HLA-A HLA-B HLA-C HLA-DMA HLA-DMB HLA-DOB HLA-DPA1 HLA-DPB1 HLA-DQA1 HLA-DQB1 HLA-DRA HLA-DRB1 HLA-DRB3 HRAS ICAM1 ICAM2 ICAM3 ICAM4 ICAM5 ICOS ICOSLG IDO1 IFI16 IFI35 IFIH1 IFIT2 IFITM1 IFNA2 IFNAR1 IFNAR2 IFNB1 IFNG IFNGR1 IFNL1 IFNL2 IGF2R IKBKB IKBKE IKBKG IKZF1 IKZF2 IKZF3 IL10 IL10RA IL11RA IL12A IL12B IL12RB1 IL13 IL13RA1 IL15 IL16 IL17A IL17B IL17F IL18 IL18R1 IL18RAP IL19 IL1A IL1B IL1R1 IL1R2 IL1RAP IL1RN IL2 IL20 IL21 IL21R IL22 IL22RA2 IL23A IL23R IL26 IL27 IL2RA IL2RB IL2RG IL3 IL32 IL33R IL36R IL4 IL4R IL5 IL6 IL6R IL6ST IL7 IL7R IL9 ILF3 IRAK1 IRAK2 IRAK3 IRAK4 IRF1 IRF3 IRF4 IRF5 IRF7 IRF8 IRGM ITGA2B ITGA4 ITGA5 ITGA6 ITGAE ITGAL ITGAM ITGAX ITGB1 ITGB2 ITLN1 ITLN2 JAK1 JAK2 JAK3 KCNJ2 KIR3DL1 KIR3DL2 KIR3DL3 KIT KLRB1 KLRC1 KLRC2 KLRC3 KLRC4 KLRD1 KLRF1 KLRF2 KLRG1 KLRG2 KLRK1 LAG3 LAIR1 LAMP3 LCK LCP2 LEF1 LGALS3 LIF LILRA1 LILRA2 LILRA3 LILRA4 LILRA5 LILRA6 LILRB1 LILRB2 LILRB3 LILRB4 LILRB5 LITAF LTA LTB4R LTB4R2 LTBR LTF LY96 MAF MALT1 MAP4K1 MAP4K2 MAP4K4 MAPK1 MAPK11 MAPK14 MAPKAPK2 MARCO MASP1 MASP2 MBL2 MBP MCL1 MIF MME MR1 MRC1 MS4A1 MSR1 MUC1 MX1 MYD88 NCAM1 NCF4 NCR1 NFATC1 NFATC2 NFATC3 NFIL3 NFKB1 NFKB2 NFKBIA NFKBIZ NLRP3 NOD1 NOD2 NOS2 NOTCH1 NOTCH2 NT5E PAX5 PDCD1 PDCD1LG2 PDCD2 PDGFB PDGFRB PECAM1 PIGR PLA2G2A PLA2G2E PLAAT4 PLAU PLAUR PML POLR1G POU2F2 PPARG PPBP PRDM1 PRF1 PRKCD PSMB10 PSMB5 PSMB7 PSMB8 PSMB9 PSMC2 PSMD7 PTAFR PTGER4 PTGS2 PTK2 PTPN2 PTPN22 PTPN6 PYCARD RAF1 RAG1 RAG2 RELA RELB RORC RTRAF RUNX1 S100A8 S100A9 S1PR1 SELE SELL SELPLG SERPING1 SH2D1A SIGIRR SKI SLAMF1 SLAMF6 SLAMF7 SLC2A1 SMAD3 SMAD5 SOCS1 SOCS3 SPP1 SRC STAT1 STAT2 STAT3 STAT4 STAT5A STAT5B STAT6 STING1 SYK TAGAP TAL1 TAP1 TAP2 TAPBP TBK1 TBX21 TCF4 TCF7 TFRC TGFB1 TGFBI TGFBR1 TGFBR2 THY1 TICAM1 TIGIT TIRAP TLR1 TLR2 TLR3 TLR4 TLR5 TLR7 TLR8 TLR9 TNF TNFAIP3 TNFAIP6 TNFRSF10C TNFRSF11A TNFRSF13B TNFRSF13C TNFRSF14 TNFRSF17 TNFRSF1B TNFRSF4 TNFRSF8 TNFRSF9 TNFSF10 TNFSF11 TNFSF12 TNFSF13B TNFSF15 TNFSF4 TNFSF8 TOLLIP TP53 TRAF1 TRAF2 TRAF3 TRAF4 TRAF5 TRAF6 TYK2 UBE2L3 VCAM1 VTN XBP1 XCL1 XCR1 ZAP70 ZBTB16 ZEB1
